Paper: PMC12120179
Gene lists read by software from the paper's tables and supplementary files (Rummagene). Names were converted to human gene symbols, whatever the organism studied; row order is not kept.

Column: mmc2.xlsx-Table_S3-Unnamed_2
Genes (21): ABCA4, ABCG8, APOE, APOL1, BCHE, BRCA2, CD46, F2, F5, FLG, HOXB13, IFNL3, MC4R, MTHFR, NOD2, PCSK1, PCSK9, PNPLA3, POMC, RYR1, UGT1A1
